Paper: PMC3261192
Source: Rummagene, which extracts columns of genes from supplementary tables. Genes are given as human symbols even where the study used another organism, and not in the table's order.

Column: pone.0030264.s001.xls-Sheet1-Probe_label
Caption: aAPCs, and which assesses a broad variety of signaling, cytokine, chemokine, and cytolysis-related genes (**Table S1**)  Transcription of a selected set of immune-related genes was performed using the nanoString platform by nCounter, with a custom designed probeset. The common gene name, the accession number and region for the sequence against which the target gene probe was designed, and the unique capture/detection sequences for each gene are listed as indicated.(XLS)  Click here for additional data file
Genes (95): ABCB1 ABCG2 ADAM19 AKT1 BAD BCL2 BCL2L11 BHLHE40 BNIP3 CA9 CASP1 CASP9 CAT CCL5 CCN2 CCR2 CCR5 CCR7 CD160 CD27 CD28 CDKN1A CITED2 CTLA4 CTNNA1 CXCL12 CXCL9 CXCR4 EGLN1 EGLN3 EOMES FAS FASLG FLT1 FOS FOXP3 GZMB ICOS ICOSLG IFNG IL10 IL10RA IL15 IL15RA IL18 IL18R1 IL18RAP IL2 IL21R IL2RA IL2RB IL2RG IL4 IL4R IL5 IL7R IRF1 IRF4 JAK3 JUN JUNB KLF6 KLRC1 KLRG1 LDHA LEF1 MAPK14 MAPK3 MAPK8 MMP14 MYC MYO6 NOS2 NOTCH1 NR4A1 PDK1 RORA S100A4 SELL SIT1 SKAP2 SLA2 SLC2A1 SOD1 STAT1 STAT3 STAT5A TBX21 TCF7 TFRC TGFB1 TNF TNFRSF1B TNFSF14 VEGFA
